Paper: PMC8917665
Source: Rummagene, which extracts columns of genes from supplementary tables. Genes are given as human symbols even where the study used another organism, and not in the table's order.

Column: 13148_2022_1250_MOESM7_ESM.xlsx-Sheet1-Unnamed_18
Caption: we found all accessible peaks marked by hypomethylation compared with normal controls (Additional file **7**)  Additional file 7: Table S2. Methylation levels for loci located within the accessible peaks
Genes (17): C6orf62 BMAL2 LIPN S100A7A MAEA P2RY6 CDKN1A GPR68 GNA15 KLHDC7B R3HDM4 KCMF1 CASP8 FFAR2 MPHOSPH6 SOCS3 AMPD3

Column: 13148_2022_1250_MOESM9_ESM.xlsx-1-Supplementary_Tabel_4_Correlation_between_confounders_and_gene_expression_levels
Caption: by AP-1. Among 235 events (47 genes × 5 factors), it was found that **9**  Additional file 9: Table S4. Correlation between confounders and expressions of 46 AP-1 targeted genes. Between Age, PASI, BMI, and gene expression are assessed using the Pearson correlation coefficient, and the P values of gender-related and smoking-related gene expression are calculated by t test, and P < 0.05 means statistical significance
Genes (47): ABI1 SNX10 HECTD1 ZNF518B DNASE1L3 MYO1B ID1 UBE2G1 RAB7A PPARD TSC22D2 LYN YAP1 STRN LIMK2 CLPX CEBPG CYB5R4 SLC5A1 SESN2 GHITM CDCP1 SHB AKIRIN2 ICOS IER5 ATP11B HAPSTR1 UGCG TTC9 FRMD6 MID1IP1 CALML3 TMPRSS13 RAP2B EIF4A3 EIF4E DEK LDLR ARID5B PHTF2 TNFAIP3 SDR9C7 DDX3X NUP210 SQLE RND3

Column: 13148_2022_1250_MOESM6_ESM.xlsx-Galaxy372-_BETA_direct_targets-Unnamed_6
Caption: peaks [9, 15]. BETA identified 408 upregulated genes (rank product < 0.01, Additional file **6**)  Additional file 6: Table S1. BETA finding for 408 upregulated genes and expression profiles from our RNA-seq and GSE30999
Genes (406): CRCT1 PALB2 RLIG1 STRN AP4E1 ATP6V1B2 MOXD1 FIGNL1 RAB10 SHB PLAT TMPRSS13 ENKUR GINS3 ZNF185 DUSP7 MYOM3 DAAM1 SLAMF7 OAS2 GRAMD1C SACK1B SCNN1D TMPRSS4 ARSF PANX1 HOOK1 FAM110C RAB25 TXNRD1 MAST4 EIF4A3 IL1RN JUNB STMN1 TP63 S100A12 LGALS3BP NCCRP1 DHRS9 EAF1 DYNLL1 SDR9C7 TPRG1 MAPKAPK3 MID1IP1 CARHSP1 GRPEL2 SLC16A14 CCNE1 SEMA4A ST6GALNAC1 TNFAIP3 EDEM1 BDH1 GPR15LG PCNA TTC9 YWHAZ SLC25A13 DPP4 TLE3 WNT7A IL36RN ARID5B ALDH7A1 GCOM1 TNIP3 SACK1C TRIM25 SH2D5 CASP7 UBE2G1 ZFP36 SRD5A3 PSMA6 CHRNA9 CEBPB LCN2 SMOX SERPINA1 KCNJ15 CSTB PGD GHITM SLTM AMPD3 PDZK1IP1 PHTF2 ZNF207 IL23A SERBP1 BCL3 SKA1 MICALL1 CDK5R1 DUOX1 PRSS53 OXSR1 EIF3J GFOD2 CDCP1 DDX60 SLC39A6 LIPN FGFBP1 SQLE TRIB1 HTR7 MFSD2B EGR1 RIN2 RNF222 PGM2 KCNJ2 CDKN1A RND3 HES2 TRIM14 FBXO45 HRH2 SLC16A1 RAP2B KCNK1 FRMD6 ESRP1 LY6D IL4R PTTG1 TGM1 IFI16 ZC3H12C MX1 AMMECR1 SLC27A4 PYDC1 UNC93A DENND2D TMEM171 LRP8 DNASE1L3 TRERF1 FAM89A TRPV3 TRIB2 IFNGR1 ZBP1 SOCS3 FGD6 CERS3 CLCA2 PLA2G3 RNF11 SERPINB3 LRRC8B GADD45A MED8 TMC1 TMEM40 SLC2A1 LPAR3 NOS2 BTBD3 RDH12 CCL20 BMAL2 TJP2 PPP4R1 B3GNT5 ICOS ZFYVE26 NLRX1 NEK2 HAS3 ATP11B PGBD5 DUSP14 DUSP2 HNRNPC ZDHHC13 KLK7 IRAK2 KLK6 RAB1A VNN1 GPR68 IMPA2 PIM1 VRK1 ABCC1 TFAP2C ID1 GJA1 DBNL CYP4F22 FOXE1 TPBG ZSWIM6 HYAL4 BNC1 SLC10A6 EFHD2 SLC16A10 HSPH1 GBP5 WFDC12 KCNK6 OVOL1 MPHOSPH6 RAB7A NEDD4 RTP4 PLBD1 NIPAL4 IL13RA1 ABI1 CMKLR2 NDEL1 HK2 CHI3L2 E2F8 S100A7A TNFSF10 GDA HMOX1 TEX101 RIT1 SERPINB1 LGALS9C DSG3 HECTD1 EGLN1 SLC30A1 PPARGC1B MYO5A KLK8 RNF19B DDX3X SOCS1 PHLDA2 PRDM1 SPRR2F DSC3 CEBPG NOD2 NAMPT PGLYRP3 CNFN RAB38 TROAP NUP210 MXD1 MX2 MYD88 CYRIB TYRP1 IFIT1 PGLYRP4 MLKL OSMR RPS6KA4 IGSF3 LYN PRKCQ CYP24A1 KRT23 SERPINB5 RAB11A ZNF518B RAB31 ARL8B ELOVL7 ZNF770 DSC1 SPINK5 IER5 HBEGF H2AX PCDH7 FUT1 A2ML1 GNA15 ADK CRABP2 CDC25A P2RY2 DIO2 SPTSSA ZBED2 CYB5R4 TBK1 LIMK2 EPN3 ZNF598 TGM3 CKAP2 GLTP MINK1 CLPX UGCG TOP1 BMP2K CSTA TRIP13 NDRG4 IL36G TSC22D2 KYNU FAM135A APOL2 LGALS8 FRMD8 HAPSTR1 CWH43 KCNK10 TMEM154 RBBP6 CALML3 SGK1 SLC7A5 SACK1A PTGS2 SLC7A1 TCN1 MYO1B RDH10 UBE2K GOLGA7B MFHAS1 PSMD11 DEK FFAR2 CKAP4 PPARD GJB6 TMEM33 IFIT3 ACP5 BAK1 ZNRF2 RHBDF2 EHF GTPBP4 SLC5A1 EREG ALOX12B GLRX3 SERPINB7 MMP9 PCP4L1 CASP8 LDLR TMEM165 IGFL1 PTAFR CLEC7A KLHDC7B AKIRIN2 SBNO2 RASGRP1 PPIL1 SSR1 MT2A XDH PARP12 GALNT6 RAB22A SLC38A1 RNF144B GM2A POLB PLCD1 AASS RAC2 SESN2 PPIF MAPK6 TMPRSS11D LYPD1 GK ST14 OAS3 OASL TMEM86A OAS1 LMNB2 USP15 CTSC SPIN4 SUB1 FUT2 TMOD3 TNFAIP2 RELT SNX10 ARL11 APOL1 PLK2 NFE2L3 TGFA MAB21L3 YAP1 LUZP2 GTF3C6 EIF4E HPSE
